Paper: PMC4466649
Gene lists read by software from the paper's tables and supplementary files (Rummagene). Names were converted to human gene symbols, whatever the organism studied; row order is not kept.

Column: oncotarget-06-6776-s002.xlsx-Sheet1-Gene_Name
Caption: expression in HT29/dx and in HT29 cells is reported in Figure 1B and in **Supplemental Table 1**
Genes (371): A4GALT ABCA1 ABCA2 ABCC1 ABCC3 ACP2 ACVR1 ADAM10 ADAM15 ADAM17 ADAM9 ADGRG1 ADGRG6 AGRN ALCAM ANO1 ANO6 ANO9 APLP2 APMAP APOH ASAH1 ASPH ATG9A ATP1B1 ATP1B3 ATP6AP1 ATP6V0A1 ATP6V0A2 B3GNT2 B3GNT3 B4GALT3 BCAM BPNT2 BSCL2 BSG BST2 BTD BTN2A1 C1RL C1orf159 CA12 CALU CASD1 CD14 CD164 CD276 CD44 CD47 CD55 CD58 CD59 CD63 CDC50A CDC50B CDCP1 CDH1 CDHR5 CEACAM1 CEACAM5 CEACAM7 CEMIP2 CERS2 CHST12 CLCN2 CLDND1 CLIC1 CLPTM1 CLPTM1L CLRN3 CLU CNNM2 CNNM3 CNNM4 COLGALT1 CPD CSGALNACT2 CSPG4 CTSB CTSD CTSL CXCL16 DAG1 DCBLD1 DPEP1 DPP4 DSC2 DSG2 ECE1 EFCAB14 EFNA2 EFNB1 EFNB2 EGFR EMC1 EMP2 EMP3 ENTPD2 ENTPD7 EOGT EPCAM EPHA1 EPHA2 EPHB2 EPHB4 ERAP2 ERMP1 ERO1A ERO1B ESAM F3 F5 FAM174A FAM174B FAM20B FAM234A FAM3D FAT1 FGFR3 FKBP10 FKBP9 FUCA1 FURIN FUT1 GAA GALNT10 GALNT3 GBA1 GCNT3 GDF15 GLB1 GLCE GLG1 GLMP GLT8D1 GNPTAB GNS GOLIM4 GOLM1 GOLM2 GPC1 GPR107 GPRC5C HEXA HEXB HHLA2 HLA-A HLA-B HPX HS2ST1 HSP90B1 HSPA13 HSPG2 HYAL2 HYOU1 ICAM1 ICOSLG IFNGR1 IGF1R IGF2R IGSF3 IGSF8 IKBIP IL6ST INSR ITGA1 ITGA2 ITGA3 ITGA6 ITGAV ITGB1 ITGB4 ITGB5 ITGB6 ITPR3 ITPRIP JAG1 KCNE3 KIAA0319L KIRREL1 KITLG KLK6 KRT9 LAMA5 LAMB1 LAMB2 LAMC1 LAMP1 LAMP2 LAMP3 LCN2 LGALS3BP LGMN LMAN2 LMBRD1 LMF2 LNPEP LRP1 LRPAP1 LRRC8B LY75 M6PR MAN2A1 MAN2A2 MAN2B2 MERTK MET MFAP3 MFGE8 MFSD8 MGAT3 MGAT4B MIA3 MICA MILR1 MPZL1 MPZL2 MST1R MUC5AC MYORG NAALADL2 NCEH1 NCLN NCSTN NECTIN1 NOMO1 NPC1 NPTN NT5E NTSR1 NUP210 P2RX4 P4HA2 P4HTM PACC1 PBXIP1 PCDH1 PCYOX1 PIEZO1 PIGS PIGT PLD3 PLOD2 PLOD3 PLPP2 PLTP PLXNA1 PLXNB1 PLXNB2 PLXND1 POGLUT3 PON2 PRNP PROCR PROM1 PTGFRN PTK7 PTPRF PTPRH PTPRJ PVR QPCT QSOX2 RNF13 RNF149 RNF167 ROR1 RPN1 RPN2 RTN4R RXYLT1 SCARB1 SCARB2 SEL1L SEL1L3 SEMA4B SEMA4D SEMA4G SERINC1 SEZ6L2 SIDT1 SLC10A5 SLC11A2 SLC12A2 SLC12A6 SLC12A7 SLC12A9 SLC15A4 SLC19A1 SLC19A2 SLC1A4 SLC1A5 SLC22A4 SLC28A3 SLC29A1 SLC2A1 SLC36A4 SLC37A1 SLC38A1 SLC38A9 SLC39A14 SLC39A6 SLC39A8 SLC3A2 SLC44A2 SLC44A3 SLC44A4 SLC46A1 SLC4A7 SLC5A1 SLC5A3 SLC6A8 SLC7A1 SLC9A7 SMPDL3B SORL1 SORT1 SPINT1 SPINT2 SSR1 SSR2 ST14 ST3GAL1 ST3GAL4 ST3GAL5 STEAP4 STIM1 STT3A STT3B SUCO SUMF1 SUN2 SYPL1 TACSTD2 TAPBP TFPI TFRC TM9SF1 TM9SF3 TMEM106B TMEM181 TMEM245 TMEM259 TMEM59 TMEM62 TMEM63B TMEM87A TMEM87B TMEM94 TMPRSS2 TNFRSF21 TOR1B TOR4A TPBG TPST2 TREML2 TSPAN1 TSPAN13 TSPAN15 TSPAN3 TSPAN8 TTC17 TTYH3 TXNDC15 UGGT1 UGGT2 UGT1A10 UGT8 ULBP2 USP9X VASN

Column: oncotarget-06-6776-s002.xlsx-Sheet1-CD_Protein
Caption: expression in HT29/dx and in HT29 cells is reported in Figure 1B and in **Supplemental Table 1**
Genes (49): ADAM10 ALCAM ATP1B3 BCAM BSG BST2 CD14 CD164 CD276 CD44 CD47 CD55 CD58 CD59 CD63 CDCP1 CDH1 CEACAM5 DPP4 F3 FGFR3 ICAM1 ICOSLG IFNGR1 IGF1R IGF2R IGSF8 IL6ST INSR ITGA1 ITGA6 ITGAV ITGB1 ITGB4 JAG1 LAMP1 LAMP2 LAMP3 LRP1 MST1R NECTIN1 NT5E PRNP PROM1 PTGFRN PTPRJ PVR SEMA4D TFRC
